Paper: PMC6927100
Gene lists read by software from the paper's tables and supplementary files (Rummagene). Names were converted to human gene symbols, whatever the organism studied; row order is not kept.

Column: 12920_2019_Article_623.nxml--Gene
Caption: gene/miRNA candidates for eight disease phenotypes predicted by HeteWalk are listed detailedly in Table **5**  Top 10 unknown disease-related associations predicted by HeteWalkGRNCHMP2BTNFCEBPAATMPPARGBCRABL1USP8HNF1BZNF804ABEND2TBPPLTPELP5KLHL35ENTPD6RBP2U2AF2PHKG1FGF4EVPLHAVCR1CDH1AKT2ESRRBCOL3A1GNA11GDF1ZMPSTE24COL4A5KIF11CLCN2RESTSCN3B
Genes (36): ATM, GDF1, MSH6, CD81, PRRX1, NTRK1, APOE, ABL1, FGF4, ARID3B, DICER1, IL6, TNF, CEBPA, RAI1, EVPL, USP8, TBP, PHKG1, PCSK1, CDH8, ZNF609, IL1B, AKT2, HAVCR1, MC3R, NOG, PPARG, BCR, ENPP1, IL1RAPL1, FTO, SH2B1, DHH, MAST1, ENTPD6

Column: 12920_2019_Article_623.nxml--Gene_1
Genes (35): GNA11, TNF, TBP, USP8, CLCN2, HAVCR1, ATM, GRN, FGF4, KLHL35, REST, ELP5, CHMP2B, KIF11, ZNF804A, ZMPSTE24, RBP2, EVPL, BEND2, PLTP, COL4A5, U2AF2, PHKG1, ESRRB, GDF1, ENTPD6, ABL1, PPARG, HNF1B, BCR, AKT2, CDH1, CEBPA, COL3A1, SCN3B
